Gene lists read by software from the paper's tables and supplementary files (Rummagene). Names were converted to human gene symbols, whatever the organism studied; row order is not kept.

Genes (6): GBP1 GBP5 IDO1 UBD OR2I1 CXCL10
Column: 41598_2020_Article_79332.nxml--Gene_symbol
Caption: I + T vs. ISO-T showed activation of a cytokine-mediated signalling pathway (p = **2**)  Eighteen transcripts with high discriminative role between ISO-T and I + T (AUC = 1)OR2I1PGBP5UBDIDO1GBP1CXCR2P1CXCL10

Paper: PMC7746707
